Paper: PMC5465758
Source: Rummagene, which extracts columns of genes from supplementary tables. Genes are given as human symbols even where the study used another organism, and not in the table's order.

Column: VetWorld-10-467.nxml--Groups
Caption: “15-ΔCq (log2)” values of lipogenic gene transcripts among different groups have been presented in **Table-6**  Correlation coefficients among relative expression of major milk lipogenic genes day 60 pp in Jafarabadi buffaloes (above diagonal) and Surti buffaloes (below diagonal)BTN1A1SCDLPLGPAMACACALPIN
Genes (6): ACACA, BTN1A1, GPAM, KRT8, LPL, SCD

Column: VetWorld-10-467.nxml--Gene_transcripts
Genes (5): ACACA, BTN1A1, GPAM, LPL, SCD
